Paper: PMC8763968
Gene lists read by software from the paper's tables and supplementary files (Rummagene). Names were converted to human gene symbols, whatever the organism studied; row order is not kept.

Column: Data_Sheet_1.xlsx-Table_S14-Astrocytes
Caption: Differentially expressed (DE) genes per SGC cluster relative to all other SGC clusters (ANOVA Fold change > 1.5). Shared genes with astrocytes for each SGC subcluster and DE genes in Fmr1 KO SGC for cluster 3  Click here for additional data file
Genes (421): CIDEB, PDYN, NEK8, P4HA3, LCAT, NOTCH3, NWD1, CTH, GLUD1, BTBD17, GLI1, PTN, CFAP100, GPC6, LGR4, PLXNB1, TMEM200C, RGMA, CAPSL, P4HA2, MAPK4, SLC25A18, RASL11A, FGFR2, NPFF, SMYD1, EXD1, EGFL6, ECHDC2, NHSL1, ITGA2, NRARP, SLC6A1, APPL2, GABRG1, GREB1, DLK1, LRIG1, KCNN2, SLC30A10, AK4, OLFML1, CHRDL1, HSD11B1, TGFB2, GULP1, SLC2A4, TTLL8, CBS, ST6GALNAC5, ADORA2B, GPT, RGS20, NPHP3, GRM3, ITGA7, TNFRSF19, TMPRSS7, GRM5, IGDCC4, F3, ALS2CL, ADCYAP1R1, S1PR1, MLC1, EZR, DDIT4L, SIX5, IRS2, KCNC4, DIO2, PLCH1, SPATA3, PAX4, GPAM, ACOT11, AXL, RANBP3L, IL17RD, KLF4, GLIS3, FGF1, ADAMTS5, ACSS1, RASA2, RASL11B, TRPS1, GABRA4, PLAGL1, SP6, CELSR1, NTRK3, THBS4, LRATD1, GLI3, LGR6, GABRB1, SFXN5, PTPN13, PLA2G3, ELF5, SOX1, DNALI1, SLC13A1, STK38L, LONRF3, ASPG, SNCAIP, WWC1, DIPK1C, SORL1, ITIH3, SOX2, HYAL1, SLC7A11, BMPR1B, GDPD2, SLC1A3, GRK3, PTAR1, NPAS3, ALPK1, EMP2, TIMP3, C2CD4B, CLDN10, PDK4, ERBB2, TEX9, OLFML2A, LTBP1, MTMR11, RASGRP1, CCN1, ALPK3, NPAS2, MCC, SLC25A34, PLCD4, STON2, BOC, GASK1A, MFAP3L, GJB6, BHLHE40, TEKT5, RFX4, CYBRD1, SLC27A1, SORCS2, CRB2, PRRX2, POU3F2, SLC14A1, GAS1, LIX1, ADHFE1, NCKAP5, PER3, SOX9, KLF15, PPP1R3C, NGEF, GPC4, POU3F4, PLD2, DMP1, SPRY2, ATP1B2, DGKB, SLC14A2, HS3ST3B1, PAMR1, RGS7, LRRC38, HHIPL1, PLSCR1, MYLK2, ECHDC3, AOX1, BDNF, TRH, SPARCL1, DCLK1, NMB, DEUP1, LIPG, ACSF2, VCAM1, SLC15A2, MMP14, DDHD1, PDGFRB, ENKUR, NXPE4, MGST1, BDKRB2, THBS1, AK7, LRTM2, GABBR2, PLA2G7, PM20D1, LXN, ENTPD2, NOTCH2, FJX1, DAAM2, FAM181A, GJA1, HES5, TMEM82, PAX6, PLPP3, GLB1L, SLC4A4, ALDOC, HECTD2, FGFBP3, PCDHGC5, EEPD1, AQP4, VEGFA, AASS, ADGRB3, FXYD1, CYP1B1, TNC, HAPLN1, HTRA1, NR4A2, AIFM3, DAW1, TNFAIP8, PHKG1, MFGE8, FGFR1, CSPP1, MAMDC2, FOLH1, NAT1, FZD2, PDPN, MACF1, SFRP5, ABCD2, CYP7B1, DHTKD1, SLC39A12, VEPH1, TESMIN, WNT7A, CCNO, KCTD14, VNN1, ALDH1L1, FGD4, TRIL, TMEM229A, NCAN, KCNE5, FGD6, PLN, C4B, HEY2, FZD10, CCDC121, ELOVL2, EFNA4, SFRP1, HGF, UCP3, CMYA5, AQP9, EVC2, PPARA, PPP1R3G, FAM20A, GCNT4, ETV4, LRRC23, NDP, VIT, GLI2, PARD3B, MSX2, EVC, SCARA3, LRRK2, RDH5, CHST1, SNED1, TPBG, ALPL, SLC2A10, FADS2, ID3, TTPA, KCNN3, CNN1, DDR2, SH3PXD2B, TST, FREM2, PPIL6, RHCG, DDO, NR4A3, PDE9A, CD38, CCND2, FGF2, CECR2, TLCD1, CFAP44, PAQR6, ADAMTS6, LGI4, DZIP1L, ARHGEF33, SPACA6, PALLD, GRHL1, HIF3A, SYNE1, CCDC3, A2M, ABCB9, ACSBG1, RNF215, RASSF10, FOS, PBXIP1, NHERF1, PNISR, P2RX6, RSPH1, SCG3, IGSF1, EGFR, SYPL2, SLC7A2, NR2E1, MUC1, FRMPD1, ZNRF3, PTPRZ1, MYOM3, GPR156, CLU, SLC13A5, ACSL6, ADRA2A, PRODH, FABP7, ITGA6, PTCH1, SLC13A3, IGFBP2, PCSK9, MEGF10, ATP13A4, LOXL1, EPHX2, SLC1A4, EPHB3, CCDC80, ATP1A2, PIPOX, NAT8, NDRG2, RARRES1, GFAP, BAALC, TULP3, PAPSS2, SYCP2, TOM1L1, TSKU, LRRC9, IL33, NTSR2, PRSS35, PROCA1, FGFR3, ARHGEF26, PRDM16, RAVER2, CD44, SP5, DYNLRB2, FRAS1, GAREM2, OTX1, DRP2, DMD, AGT, COL4A5, VAV3, SLC6A11, GLDC, DTNA, GRIN2C, FMO1, MYH6, CAPN11, RBPMS2, AMOT, ID4, RORB, DBX2, TRIM9, UPP1, ASPNAT, GPR179, SLC7A10, PTX3, CAMK2G, SCTR, LENG8, SLC1A2
